Source: Rummagene, which extracts columns of genes from supplementary tables. Genes are given as human symbols even where the study used another organism, and not in the table's order.

Genes (5): FGFR1 KRAS NF1 NRAS PTPN11
Column: dermatopathology-12-00039.nxml-Table_2-Gene

Paper: PMC12641649
